Paper: PMC10637541
Source: Rummagene, which extracts columns of genes from supplementary tables. Genes are given as human symbols even where the study used another organism, and not in the table's order.

Column: medi-102-e35347-s004.docx-0-Protein
Genes (10): CHRDL1, ERG, AHNAK, SLIT2, FBLN5, ABCA8, ANGPT1, MAOB, SVEP1, FHL1
